Paper: PMC9495650
Source: Rummagene, which extracts columns of genes from supplementary tables. Genes are given as human symbols even where the study used another organism, and not in the table's order.

Column: antibodies-11-00055.nxml--Symbol
Caption: recognized by AMA in PV have been identified from a large cohort of patients (**Table 1**)  Mitochondrial autoantibodies in patients with PV (adapted from Kalantari et al. [18]) *PV (%)ABAT-V1ALDH4A1CPT1BCRATCYB5BETFAETFBFDXR-V2FHMAOBME2ME3MLYCDNDUFA9NDUFA13NDUFB10NDUFV3NDUFS6PCPDK4PDHA1PMPCBPRODHSOD2TIMM44
Genes (23): ALDH4A1, CPT1B, CRAT, CYB5B, ETFA, ETFB, FH, MAOB, ME2, ME3, MLYCD, NDUFA13, NDUFA9, NDUFB10, NDUFS6, NDUFV3, PC, PDHA1, PDK4, PMPCB, PRODH, SOD2, TIMM44
